Paper: PMC12830128
Gene lists read by software from the paper's tables and supplementary files (Rummagene). Names were converted to human gene symbols, whatever the organism studied; row order is not kept.

Column: mmc10.xlsx-TableS5-GeneName
Genes (34): KDSR, CADM1, SLCO4C1, NCOA1, BLMH, CD74, CTLA4, IKBKE, C3, SEC22B, RXRA, ROCK2, ALDH1L2, LUM, CSF3R, ICOS, MYL12A, NGFR, MYLK2, RNASEL, MYO1G, CUL5, UBE3A, RAB7B, ADRB1, TAX1BP1, TAP1, MYLK4, RAP1A, FBN2, ITPR2, SLC25A4, TGFA, ABI1
